Source: Rummagene, which extracts columns of genes from supplementary tables. Genes are given as human symbols even where the study used another organism, and not in the table's order.

Genes (217): ABCA10, ABCA8, ABCG2, ADAM12, ADAMTS12, ADHFE1, ADTRP, AHCYL2, AJUBA, AKAP19, AKR1B10, ALPI, ANLN, ASCL2, ASPG, ASPM, ATP13A4, AUNIP, B3GALT1, B3GALT5, B3GNT6, B3GNT7, BCAS1, BEST2, BEST4, BGN, BIRC5, BMP3, BTNL3, BTNL8, BUB1, C11orf86, C1orf115, CA1, CA2, CA4, CA7, CAPN13, CCL28, CCN4, CCNB1, CD160, CD177, CDC25C, CDCA5, CDHR5, CDK1, CDKN2B, CDKN3, CEMIP, CENPA, CENPF, CEP55, CGREF1, CHAD, CHGA, CHGB, CHST5, CKAP2L, CKS2, CLCA4, CLDN1, CLDN23, CLDN8, COL12A1, COL1A1, COL8A1, DAO, DDIAS, DHRS11, DIAPH3, DLGAP5, DPEP1, DSCC1, EDN3, ENPP6, ENTPD8, ENTREP1, EPHX4, EPOP, ERCC6L, ETV4, EXO1, FAM135B, FAM151A, FAM177B, FCGBP, FER1L6, FEV, FSIP2, GCG, GDPD2, GPA33, GPAT3, GPR119, GPT, GUCA2A, GUCA2B, HEPACAM2, HHLA2, HJURP, HSD11B2, HSD17B2, IL6R, INHBA, INSL5, IQCN, KIF14, KIF20A, KIF4A, KLF4, KRT20, LDHD, LGALS9B, LGALS9C, LGR5, LRRC19, LTK, MAMDC2, MCM10, MEP1A, MMP28, MT1F, MTHFD1L, MYBL2, NEIL3, NEK2, NEURL1, NEUROD1, NKX2-2, NPFFR1, NR3C2, NUF2, OIP5, OTOP2, P2RY4, PADI2, PBK, PDE6A, PDE9A, PDZD4, PHGR1, PKIB, PLP1, POLR1G, PRKG2, PRRT1B, PSAT1, PTGDR2, PTPRH, PYY, RAD54B, REP15, RIMS4, RNF152, RRM2, SAPCD2, SCARA5, SCD, SCGB2A1, SCGN, SCIN, SCNN1B, SDCBP2, SELENOP, SKA3, SLC17A8, SLC25A34, SLC26A2, SLC30A10, SLC4A4, SLC60A1, SLC6A19, SLC7A5, SMIM32, SMIM5, SMPDL3A, SPIB, SST, SULF1, SULT1A2, SULT1B1, TAT, TEAD4, THBS2, TINCR, TMEM220, TMEM236, TMEM253, TMEM37, TMEM72, TMEM82, TMIGD1, TOP2A, TPH1, TPSG1, TPX2, TRIB3, TRIP13, TRPM6, TRPV3, TTK, UBE2C, UCN3, UGT1A8, UNC5C, USP2, VIPR1, VSIG2, VSNL1, VSTM2A, VWA2, WNT2, WSCD1, XRCC2, ZBTB7C, ZG16
Column: table_s3_bbaf057.xlsx-Colorectal_cancer-gene

Genes (64): ADGRA2, ANO1, BICC1, BRSK1, CACNA1H, CCL18, CDH11, CHN1, COL1A1, COL1A2, COL3A1, COL4A2, COL5A2, COL6A3, CREB3L1, CRISP3, CRNN, CXCL1, CXCL5, CXCL8, CYP4B1, DNM1, DYNAP, EDN3, FLNC, FN1, FSTL3, GYS2, HAS2, HEPH, HGF, HMGA2, IL24, INHBA, ITGA5, ITGB3, MAL, MMP1, MMP10, MMP12, MMP3, MMP9, MUC21, MUC22, OSM, PDGFRB, POPDC3, POSTN, PPFIA2, RAB3B, SERPINE1, SFRP4, SLCO1A2, SLURP1, SPINK7, SULF1, TGFBI, THBS1, TMPRSS11B, TNFAIP6, TPM1, UPK1A, VCAM1, ZFPM2
Column: table_s3_bbaf057.xlsx-Esophagus_cancer-gene

Genes (18): ADAMTS12, BGN, CA2, CAPN13, COL8A1, CPZ, CRISPLD1, CXCL17, EBF2, ECEL1, FBP2, PIK3C2G, RFX6, SFRP4, SSTR1, THBS2, THBS4, THY1
Column: table_s3_bbaf057.xlsx-Gastric_cancer-gene

Genes (68): A1BG, ACADL, ACSM2A, ADH1A, ADH1B, ADH1C, ADH4, ADH6, AKR7A3, ALDOB, ANXA10, AOX1, APOC3, ASPDH, ASS1, AZGP1, C6, C8A, C8B, C9, CFAP57, CFHR4, CIDEB, CPS1, CTH, CYP4A11, CYP4A22, CYP4F2, CYP8B1, DMGDH, DSG1, ETNPPL, F9, FETUB, FGA, FGB, FGG, FNDC5, GLYAT, GLYATL1, GNMT, GSTA1, GYS2, HPD, HPR, HPX, HRG, HSD11B1, HSD17B13, IYD, KLKB1, MOGAT2, OTC, PLG, RDH16, SERPINA11, SLC10A1, SLC1A2, SLC22A1, SLC27A5, SLC38A4, SPP2, SRD5A2, TAT, TTR, UGT1A4, UGT2B10, UGT2B7
Column: table_s3_bbaf057.xlsx-Liver_cancer-gene

Genes (287): ABCA12, ABCC8, ACSM2A, ACSM2B, ACTN2, ADAMTS8, ADAMTSL3, ADCYAP1R1, ADGRA1, ADGRE1, ADGRG4, ADH1A, ADIRF, ADRA1A, ADRB1, AFF3, AGBL1, AGXT, ANGPT4, ANGPTL1, ANGPTL5, ANGPTL7, APOA1, APOA5, APOC3, ARC, ARMH2, ARSH, ATP10B, ATP1A2, BLACAT1, BMPER, BSND, BTNL3, BTNL8, C14orf180, C18orf63, C1QTNF7, C1orf87, C6, C8B, CACNA1S, CADM2, CAMP, CASP12, CAV3, CCDC185, CCDC85A, CCL23, CD300H, CD300LG, CD5L, CDC25C, CDH10, CDH19, CFC1, CFC1B, CHRM1, CHRNA2, CHRNA4, CHRNB4, CLC, CLDN6, CLEC1B, CLEC3B, CLEC4M, CMTM5, CNTN6, COL6A5, COLEC10, CRTAC1, CTNND2, CWH43, CXCR1, CYP1A1, CYP1A2, DAO, DCC, DGKK, DMBX1, DNASE1L3, DNASE2B, DPP6, DSCAML1, ECRG4, EDN3, ENTREP1, ENTREP2, ERICH4, EXO1, FABP12, FAM181A, FAT3, FBXO40, FGFBP2, FOLR3, FOXF1, FREM3, FRMPD1, FUT6, FXYD1, GABRA4, GABRQ, GARIN4, GATA5, GBA3, GCOM1, GDF10, GFRA2, GHR, GLP2R, GP9, GPA33, GPD1, GPM6A, GPR149, GPR17, GRHL3, GRIA1, GRID2, GRIK4, GSG1L, GSTA3, GSTM5, GUCA2A, GUCA2B, GYPB, GYPE, HBD, HBM, HBZ, HELT, HEMGN, HJURP, HMGCLL1, HMGCS2, HOXA11, HOXA13, HPSE2, HTR3C, IGSF10, IHH, INSC, IQGAP3, ITLN1, ITLN2, KCNA4, KCNH5, KCNJ16, KCNJ3, KIF14, KIF18B, KIF20A, KIF2C, KIR2DL1, KIR2DL3, KIR2DS4, KIR3DL1, KL, KRT72, KRT73, LCN6, LGI3, LIMS2, LPA, LRRTM4, LYPD2, MAG, MAGEA10, MAPK4, MASP1, MCIDAS, MOGAT1, MUC2, MUC3A, MUSK, MYH1, MYH2, MYL1, MYO7B, MYOC, NCKAP5, NCR1, NMUR1, NOS1, NPSR1, NPY5R, NR2E1, NRG3, NRXN1, NTRK3, NXF3, ONECUT2, OR2S2, OR2W3, OR5P3, OR6K3, OR6N1, OTC, OTX1, P2RX2, PABPN1L, PADI4, PCARE, PCDH11X, PCDH15, PCK1, PCSK2, PDZRN4, PI16, PKHD1L1, PKNOX2, PLA2G2F, PLAC1, PLAC9, PLCXD3, PLEKHN1, PLP1, PRKAG3, PRPH, PRX, PTH1R, PTPN5, RBP4, RDM1, RETN, RGR, RGS9BP, RHBG, RLBP1, RNF182, RS1, RSPO1, RTL3, RXFP1, RXFP2, RXRG, SALL1, SALL4, SCUBE1, SEC14L3, SERPINA9, SERTM1, SFRP5, SGCG, SH3GL2, SH3GL3, SIGLEC11, SLC22A10, SLC22A8, SLC25A47, SLC6A13, SLC7A14, SLITRK2, SLITRK3, SMIM41, SPHKAP, SPX, SRRM4, SSTR1, SSTR4, ST8SIA6, SYN2, SYNGR4, SYT10, SYT4, TCEAL2, TEK, TERT, TFAP2A, TINAG, TMCO2, TMEM132C, TNNC1, TNR, TRAPPC3L, TRIM54, TRIM58, UGT2B4, VGF, VIP, VIT, VWA3A, WNT3A, WNT7A, ZNF385B, ZNF536
Column: table_s3_bbaf057.xlsx-Lung_cancer-gene

Genes (15): ARHGEF16, CACNA2D1, CSRNP3, EDNRB, FOSB, GNG11, LAMB2, LMO3, PLOD2, PLSCR4, PYGO1, RAMP3, RBMS3, RGS5, TLCD4
Column: table_s3_bbaf057.xlsx-Thyroid_cancer-gene

Paper: PMC11807729
